Source: Rummagene, which extracts columns of genes from supplementary tables. Genes are given as human symbols even where the study used another organism, and not in the table's order.

Genes (2204): KCNB1, COCH, COX5B, MRLN, SRRD, NRGN, LRRC69, COX14, MMAA, MPST, RPS21, PRMT8, TMEM8B, WDR86, RGPD3, PLEKHH1, PARD6G, DLG4, CLEC18C, SSH2, TRMT6, SPACA6, SLC27A3, NFAM1, WDR45, NDUFA13, FAM227B, CHURC1-FNTB, CLDND2, TMEM121B, CA11, ANGPTL6, ZNF547, C4orf33, L1CAM, NTF4, CST3, SGSM1, KLK1, SETSIP, ITPA, DOCK11, PPP3R1, CAPNS1, KRTAP12-2, ALG5, H4C3, EFCAB13, CDA, CDC42EP5, NR1D1, MRPL41, UBASH3A, ACTL7B, TGIF2-RAB5IF, MPPED1, ZNF185, SSC5D, LLPH, CBX4, KLF12, POTEJ, NOX5, KANTR, CBARP, RFESD, MRPS18A, CCN5, HSH2D, OTUD7A, ARL14EP, GTF2H2, EGLN1, GON7, GAGE12G, C19orf73, GATA5, CTRB2, PTH2, LAMP1, TTC32, OSGEPL1, H2AC1, TMEM147, TRABD2A, SAYSD1, TUBB8B, ANXA2R, GPR119, BCS1L, NDUFS8, DNAJB7, ZIC5, H2BW1, TP53TG5, NPTXR, CGB8, ZNF214, PODNL1, NDUFB2, RABIF, LRRC3, ARSL, CDK8, TNNT1, AFTPH, GAN, ZNF333, LHB, CBX7, TBC1D3B, ITGB1BP2, SACK1C, NBPF14, MYL5, NCF4, RPL13A, ZNF593, PPP3CA, SULT1A1, C12orf56, EGR1, CKS2, HES7, RSPH9, CNGA1, PABPC3, KRTAP12-4, ETV4, KANSL1L, NOBOX, TMEM216, FAM89A, RUFY3, CFAP61, MRPL15, RNF145, ATP2B3, CXorf65, GAGE12D, KRTAP12-1, SLA2, ORMDL1, ZC3H11B, NEURL4, MEIOB, ACTC1, USE1, RAB40AL, ASAH2B, NSMCE3, EIF3F, CDK20, PARP11, IL40, RPL5, MSX1, LYST, SLC25A43, IGFLR1, SPATA22, U2AF1L4, STMP1, DEFB124, CFDP1, KIN, MRPL16, LRP12, DBP, FMR1, GFY, UTP3, SIAH1, CGB1, C19orf81, TOMM6, RAB33A, TCEA1, IGFBP7, NLRP2B, NSUN6, LYSMD1, MRPL36, RAX2, H2AZ2, NIPSNAP3A, MOV10L1, SYP, LILRA2, TUBB8, KCNH5, EBPL, KLK15, GPATCH11, MORN3, SWT1, SLC35G4, PNMA8B, KRT10, DPRX, CHRNB1, ANO8, SWI5, GAGE12J, AP4S1, DIPK1A, APOBEC3A, PSMB6, RAB4B, UQCRHL, CCL25, TP53TG3E, LRRC37B, F2RL3, SASH3, RBMS2, OR10H5, MCHR1, CHRNA4, PIH1D2, SPAG16, GSK3A, LILRB3, CENPA, LRRIQ3, PAIP2, ZMAT5, TMSB15A, ZNF726, CEACAM16, LOXHD1, ATP5MJ, CSAG1, INSIG2, CHST5, HCN2, FOXO3B, RPL38, BPIFB4, RPS27A, GAGE12C, PPIAL4D, FBXO27, APOL2, SNRNP25, TXNL4A, TRPC3, ZBTB6, SYNJ1, H2AC7, SYTL5, TP53TG3F, BHLHE23, MAGEA11, PEX11G, GSC, MRPS28, ETV2, PEX3, AP4B1, KCNQ2, TFB1M, SYCE2, NDUFB6, RASGEF1B, NAA30, RPS4Y2, BBIP1, CHST7, ADCY6, CORT, ANAPC10, CXCL16, PLAC1, GTF2H2C, UQCRQ, SF3B6, NOG, CTAG1B, TCEAL8, RPS10, MRPL54, JKAMP, MYL9, NBPF20, SEPTIN5, PDSS1, MIS18A, POLE2, TAF5, SGPP1, CEACAM3, RPA4, SLC2A4, NRL, GDF5, GAGE12F, SMYD2, OR1I1, ZNF763, TMC4, KLK10, GTF2F2, NOL7, TGFBR3L, POLR2J, PHYHD1, EEF1AKMT1, SRARP, EVA1C, CTSZ, UBE2T, MFNG, GAB4, C9orf40, TFAP2C, PPP1CC, OOSP4B, FXYD7, LGALS4, SAT2, DSE, RPL41, TSPY8, CFAP210, TGFB2, LRRK1, RTN2, MECOM, PRRT2, KRABD2, SPANXB1, IKZF3, FOXS1, SMIM8, TRAPPC2B, RAG2, FUT5, CISD1, KAT8, SAP30, SHLD1, HENMT1, PXMP4, GAGE2A, PIGBOS1, NPIPB2, MID1IP1, MAP3K1, RNF215, LSM14B, UBE2L5, EXOC3L2, CCM2L, AMY2B, KALRN, ATP5PO, SFT2D1, GNAZ, CRYBB1, H4C12, H3C15, ZNF334, CACNG8, NKX6-1, KIRREL2, TMEM186, RPL36, JUND, GTF2H5, ZBTB20, OST4, CDH22, BCL6, UBE2V2, HYLS1, ABCA8, CD79A, GAS2, SAMD5, GAGE10, MRAP, POLR2I, F8A2, MRPS18C, PPY, NPIPA8, COX7C, PBDC1, SBK2, CARMIL1, H3C3, TUBB2B, DMRTC1, ACAP1, SMIM26, MAPK11, STARD8, TSEN15, KLHL13, KRTAP10-6, RIPK1, FAM236D, PFDN5, SUMO4, CNN1, IRF2BP1, ZNF280D, ACBD3, TRMO, PARVG, PGBD2, RPS11, MT1G, PPEF1, FOXA2, DNAJC9, MCMDC2, ADPRM, MPC1L, HS6ST2, CADM4, POFUT2, PEA15, CIMIP2A, CEACAM8, FRAT1, ZNF99, COL4A6, SPPL3, CYP20A1, SPATA1, NDUFAF2, CHURC1, ZSCAN18, C1orf122, NALF2, PCYT1B, NPIPA2, FBXO32, APOBEC3G, P2RY8, TLE5, ARL10, TSSK2, EFNB3, C20orf141, TNFRSF1B, NDUFB1, GRPR, RPL14, GJA1, LMTK3, TMEM191C, FKTN, BPIFB3, SIK1, GGT1, MYT1, KLK11, HLA-G, UFC1, MAP3K10, ATP5MF, FABP5, H2AC19, CCDC194, ZNF677, LYRM1, RPL28, MRPS21, TMSB4Y, TOPBP1, FGF18, NHSL2, ARL8A, RASSF3, PAQR5, ZNF230, SAR1B, H2AB2, RPS28, LILRB1, ATG4D, PSMB4, CLDN5, APOO, ETV3L, SNRNP70, RPL39, OPN1LW, POLE4, NDUFA3, ACR, CD99L2, RBBP8NL, RSKR, COL6A1, RING1, IL12RB1, CRYBB2, AKAP17A, DNAJB2, ARHGAP4, MAGED4B, MTCP1, CT47A1, GAGE13, NDUFA11, TRIR, B3GAT2, KIF19, ZSWIM4, SREK1IP1, TATDN1, FTHL17, USP12, HES1, SNRPB2, C19orf84, BCL7C, THOC7, VSTM2L, ZNF117, DENND6B, SLC25A53, TMEM145, SMYD3, TPGS1, GP6, KRTAP10-2, LIMS3, MAGEB17, HNF1A, SSX2IP, FKBP1C, PMEPA1, RBM4B, ANG, ASPDH, POLR1D, S100A10, H2AB1, ZCCHC9, DNLZ, CPED1, SH3BP1, RPL26, SOD1, BCAS3, ZNF479, PITPNA, NDUFB3, THAP5, RAI2, THUMPD2, EEF1A2, ZNF546, CDH4, TAF7L, COMMD3, TOMM20L, ASB12, DGKH, GRIK5, NHP2, CHRNB2, RENBP, LSM6, CDK19, ISY1, DUSP15, ZNF560, ATP5MGL, TNS2, MYB, PTK6, MDP1, ETV1, APOC4, GTF2B, NPIPA5, C1orf54, KTI12, GRIA3, RGN, LYSET, SHOX, MAGIX, ATPSCKMT, RMI1, FHL1, KLF15, LOC102724197, HRH3, XAGE5, DNAL1, TBL1Y, TBC1D23, SERF1B, IL17C, CAMK1, SULT1A2, CATSPERZ, WASHC3, R3HDML, KMT5C, KCNG2, FXYD4, CKLF-CMTM1, BBS7, SOWAHD, KLHL6, ADAD1, PCP2, RABGAP1L, PROB1, PNPLA5, IFT80, CORO1A, KRTAP10-7, ZNF837, HELQ, SLC35F3, CCNB1, HAS2, CDIN1, LGALS1, PPM1N, SPATA25, ANKRD45, MALSU1, TMEM258, GAL3ST1, SLC35G6, HNRNPUL2, TXN, CXCL14, H2AC21, RABL2A, AAMDC, CFP, LILRB2, PWP1, PNMA3, DCC, IGLL1, GPR4, ABCC6, SEC14L5, SHISAL1, SH2D7, LMBR1L, CMC2, COPS9, REC8, COX6B1, DNAJC15, FDXACB1, OLIG2, DUSP5, SOAT2, TMEM140, KLK2, ELF2, RCAN1, RIBC1, C1D, TMEM35B, MSMB, RS1, APCDD1L, CDC34, ARHGAP40, TMEM44, TTF1, LIM2, DAB1, COQ4, PLIN4, PSMB3, SEC62, OVOL3, NEUROD2, TCF24, IL10RB, HNRNPAB, CGB5, TRIM74, C2orf76, DGUOK, CD33, GNB3, CERK, TEX30, TEX13B, TMEM256, MT1F, H2AC14, TESC, HSPB6, MT1A, RAB12, CLK1, SYCN, ZNF154, SHFL, GLRX2, CHCHD10, ERFL, PIGF, DUSP18, MYH7B, GNG5, PIN4, SSBP2, TREH, B3GALT9, OR7C1, SERPINB8, C1QL4, PRR22, ACE, NMNAT3, PNRC1, LRRC75B, ZNF860, KDM1B, AMH, AGPAT4, MISFA, INPP5J, ANKAR, CPEB3, RPS23, FAM236C, ZNF487, FOXP3, TEX13A, STYX, MYLK2, NRIP1, MYL6B, CABP7, POLR2F, JAKMIP1, NTN5, GP1BB, NXF3, HOXB8, SF3A2, CENPQ, ASIP, ELFN2, RNF170, RPL36A-HNRNPH2, CCK, NGDN, COL6A3, LEPR, NT5M, NOS1, ZNF491, WDR93, CT47A8, RPS24, KCNF1, UBE2G1, POLR1H, RBFA, LGALS2, SAMD10, NAALADL1, DYNLL2, CCNB1IP1, RIT1, H2BC17, SMIM13, SLU7, NEDD8-MDP1, CXorf58, PPIL6, CEBPB, RAC3, YBX2, LARP1B, MRPL55, TRIM39-RPP21, PCGF6, CLTCL1, SKOR2, SSTR4, PTRH2, PANX1, ZNF653, NDUFA2, SLC35G3, TMEM138, MT2A, WFDC3, TTC9C, PSMG4, LENG1, LTB4R2, TXNDC17, FAM236A, OSM, STX1B, C4orf36, ZNF579, RSBN1, PPP2R3B, KLHL28, HOXC9, JAGN1, CLEC2D, TIMM23, TUBA8, SIGLEC15, ZCWPW2, RAB6D, APIP, SEPTIN6, SMIM15, CRLF2, FANCB, TFF3, GGN, EOLA1, PTCHD1, PIP4P1, MED12, PLA2G10, CHRNG, FBXO5, RHOT1, FAM161A, TMEM141, GJB1, RAB22A, ABHD16B, UBE2E1, STXBP4, B3GNT8, FAM86B1, TRIM73, DPPA5, KIF9, NOPCHAP1, MAK, TTC39C, POTEG, PNMA6A, DPM3, RASIP1, NPAT, STKLD1, KCNMB4, METTL22, NUDT1, IRGC, KRTAP10-9, CRYBB3, TUBB1, SARAF, PAAF1, VGF, PDXP, TERF2IP, DOK5, APOL5, SRPX2, COL15A1, EVX2, H2BC12L, CISD3, MTFR1, DNAAF4, RRAS, RWDD3, NPHP1, DMC1, RGPD4, ZNF441, OR4D1, NR0B1, GAPDHS, TZMP1, POLR2C, FBXO48, CKM, ZNF189, EVI5L, COX6A1, KLF1, ZNF157, JOSD2, ARHGAP6, H2AC20, PPIAL4E, LRRC4B, EDDM13, SSB, SIGLEC11, OR3A3, PARP2, ODAD3, RPS13, TMEM31, INIP, B3GNT9, PPIL3, EEF1E1, TTC16, POLR2L, MAGEE1, PRKD3, FMO2, BAIAP2L2, COPG2, RPL36AL, HDGFL1, H2BC12, LGALS7B, RP9, TADA1, KRTAP10-3, ATP5F1E, ZBP1, PCDHB6, POLR2H, SYVN1, PKD2L2, MUC3A, SRP19, ATOX1, RPA3, NTNG1, PRPH, LOC102724652, TMEM167B, LSM1, TSHZ1, PPIAL4C, TBC1D9, TCFL5, C19orf67, CRYZL1, CT47A9, MT1H, MED19, ZSCAN1, ZNF175, FAM229B, OASL, CLDN14, KIF27, ATP7A, SH3BGRL, GALR3, APOBEC3C, NIBAN3, C20orf144, MRGPRX3, MED31, RPGRIP1L, KLHDC7B, DEMA1, AK8, DRAM1, KCNJ15, TCTN2, H2AP, MTCL1, BAZ2B, TSPO, PTTG2, SEC61B, DCPH1, NPIPA7, STAM2, TSPY10, SLC2A14, CACNG6, SAXO2, TTLL9, ANKRD62, AR, ATAD3C, TSC22D3, DMKN, SYT15, SNRPD2, EXOSC1, SLC6A8, ERCC8, SEC61G, BOLA2B, TSPAN16, CACNA1I, OMA1, RIMBP3, C2orf68, EMID1, CT47A10, COQ3, TSLIG2, VPREB1, RBPJL, RPS6KA3, NYX, DYNC1LI1, ADAMTS4, RTL8B, DNAJC24, ADAM33, AKT3, NSUN4, TMEM59L, AK6, REP15, RASD2, TEKT4, DUT, HORMAD2, INKA1, SCIMP, ZNF233, TLE2, OPHN1, RABL3, HSFX2, SF3B5, AVP, CIMAP1D, ANGPTL8, UBLCP1, ALG1L2, NUDT6, TSTD1, PGAM4, MAGOH, ZNF143, ARVCF, LHFPL3, RAB40B, TOMM7, PIK3C3, EBF1, C1orf52, ZNF610, CYP2J2, RGS10, SCRT2, IDI2, S100A1, SSTR2, ADAMTS10, ID4, ANKUB1, NAA38, ATCAY, GNG14, NACA2, ABCA5, ICA1L, SARNP, TRIM7, PHPT1, CD209, LSM3, KLK8, THG1L, OXLD1, IGFBP2, H3C14, PPIAL4A, BGN, CENPK, CCDC122, GXYLT2, APOBEC3D, NDUFS5, RAD51B, ARR3, RPS25, TGM7, RBPMS2, KLHL27, TAGAP, DCAF12L2, KRTAP10-12, PLAUR, RPS8, CAMTA1, TRIM72, KCNC3, NDST2, MAGEA8, ANKRD16, MED7, ORMDL3, CFAP47, CHCHD7, C1QL1, H2BC13, MKKS, DCAF12L1, CEP295NL, GPSM3, COX17, ZSWIM9, OPN1MW3, DTNBP1, NUDT4B, DYNLL1, CT47A4, KIF24, SAA2, PLA2G3, ABRAXAS1, OLFM2, PCSK1N, MEX3C, ACTR3C, IL17REL, HNRNPA1L3, CA5B, NKX2-4, AASDH, LSP1, PRKAR2B, H2AC17, MIP, ITLN1, MIOX, TPK1, BORCS8-MEF2B, H3C11, C5orf63, GPN2, RNF25, POLR2K, CREB3, TMEM11, DNAL4, ABRACL, TOMM5, FLT3LG, SNRPG, WDR38, RCOR2, TMPRSS5, MYBPC2, PGP, MCTS2, TMEM239, ARSA, WBP2NL, LIMS4, PTRHD1, TMEM238, PAX1, ATPAF1, PRRG2, MT1E, CD7, PCGF1, PROSER3, GIP, AHRR, EDARADD, IFT25, IL1RAPL1, PRTN3, ZCRB1, PCSK2, IMMP2L, PPP1R42, XKRX, FBXW10B, PBX3, CD70, SYPL1, CSNK2B, MAZ, CGB3, C19orf85, SPAG17, MRPL13, TCF15, TCEAL3, PCBD2, POTEI, GAGE12E, NANOGP8, FAM171A2, AXIN1, DNAAF3, ARMCX6, WFDC2, IRS2, ANKRD60, DNASE1L1, FYN, MAGEB10, SRBD1, SENP3, PPIAL4F, SLIRP, RRAGC, ORAI3, RPL34, SAA1, TBC1D3, ZNF816-ZNF321P, COX7B2, HEPN1, MRPL33, SLC25A6, NUDT16L1, RAB6C, CTAG2, RPL30, CT47A7, SLC1A6, UCK2, UCMA, CIMAP1B, TMEM187, CAPN13, POMP, GNG13, KLF2, MAML3, KLK9, ZNF439, GAGE1, MAPK6, ITGA10, SOX2, LRRC4, CENPVL3, RPL37, PAM16, TUBA3E, GOSR1, FOXO6, RPL7, TSPY9, CCL23, RBMX2, RPS7, ZNF674, ZC3H12D, TYROBP, FUT2, GIPR, CITED1, AMELY, NPIPB15, DGKG, ITIH6, DMRTC1B, CT47A6, TCL1B, MAP1LC3B, RHEBL1, C20orf203, RPS17, BPIFB2, TMSB15B, CNFN, NDN, SUB1, KLK4, SRMS, GRIN2D, CIAO2B, GDA, POTEH, FGF2, IFT74, SOX18, GPR180, TLDC2, KLC3, H2BC14, SFRP1, COX7A2, LSM8, NOTUM, RNF5, FATE1, NKAIN4, GPM6B, IL4I1, ATG10, INTS6L, NBDY, PITX1, PTBP2, SLC16A8, NDUFA1, CCNE2, SLC32A1, ERF, BTK, KCNA7, ELOC, LYG2, PAFAH1B3, STAC2, SHISA8, KASH5, TMEM160, APOM, CCDC174, NKAIN3, PTGR3, SLC17A9, ODAD1, CNBD2, CGB2, H4C11, APOC2, CLDN2, CCDC175, CKLF, GAGE12B, NOTCH2NLC, ACTL10, ZNF354C, FSD1, NPIPB8, GSC2, RPP21, MAGEH1, TIMM8A, LSM5, HSD17B14, ARMCX2, CD68, CDC73, ZNF83, EIF2S3B, CATSPER2, CD37, CSF2RB, H2BC18, GZMM, CTU1, ZNF628, SPNS3, PSORS1C2, SYT5, TGM6, QTGAL, MYRFL, CDK14, SCOC, CPXM1, YARS2, TMEM91, NXPH4, KRTAP23-1, NCOA7, SOX12, SMIM10L1, SMIM19, CT47A5, MCTP1, U2AF2, CBX8, COX7B, RNF11, GTF2IRD2B, RPRML, MGST1, TMEM254, PIGP, VPREB3, ZC3H8, GBX1, CCER2, DTWD2, RPL36A, IZUMO4, WTAP, TGIF2LY, RPP40, IL9R, BRWD3, LMNTD1, OAZ3, TSPY4, C1QTNF5, DAAM2, LEAP2, COA5, PINLYP, CDH2, SURF2, TNFSF13B, MAPDA, PLPP1, YIPF7, CST1, ULK2, FCAR, GPR160, NPIPB9, EFCAB11, ACER1, RPL21, AK5, JAM2, SDAD1, PIWIL3, RINL, IRX5, FAM241A, H2AC18, CWF19L2, ISL2, MAP3K13, C12orf60, C10orf88, STX5, TLK1, MOGS, NT5DC4, UBL5, ICAM4, LOXL3, CCDC178, MAP1LC3B2, SKA2, ZNF599, NUDT11, RAB18, RIMBP3B, FBXO9, CCDC144A, NCAM2, GRAPL, FOXD3, MN1, ERBB2, USP27X, FGGY, ATP5ME, GFRA4, FUNDC2, DYNLT3, MAGED4, RBM11, TMEM126A, C20orf204, MCCD1, PCDH10, URGCP-MRPS24, BLVRB, NTAN1, COMMD6, SNX32, GPR173, SOCS2, LKAAEAR1, PPIAL4H, RADX, LCTL, C1orf162, RPL3L, PPP1R27, SNAPIN, CELA3A, SAT1, TAB3, CD74, PDCD6, APLN, MRPL40, WAS, CCDC17, KCNJ4, C15orf61, FANK1, KLHL3, TEKTIP1, FAM43A, MFAP5, GALNT1, KLK6, BAHCC1, PGRMC2, SCUBE1, PNCK, PUS3, NPBWR2, LILRA4, OPRM1, KRABD4, GABRP, TF, RPL39L, MCTS1, BRSK1, ACSS1, RPS18, EIF3K, PDZD4, OPN1MW, CGRRF1, DNAJC19, RAB3GAP2, GNG10, TRMT112, SLC6A16, ARHGAP33, KRTAP10-8, CLC, MTLN, RPL22L1, SIGLEC1, DNALI1, PRSS54, CT47A12, DACT3, NLK, ANP32D, IL2RG, LGI4, ZGLP1, GGT5, SYN3, CFD, PRAM1, FIS1, UBALD2, NDUFC1, BOLA2-SMG1P6, FAM47C, SELENOM, ARPC5L, SENP7, SCNM1, XAGE3, SMIM11, ARX, NT5C3A, CUL2, PAPOLA, SYCE3, MAMLD1, SPANXA1, H2BC5, TMA16, RTN4R, HPCA, PABPC1L, PCNA, RPS19, CACNG7, MSRB3, RSPO4, RFX1, RPS27, KDELR3, SLC25A52, TGFB1, ROMO1, CGB7, IPMK, HPF1, MAGEB2, HNRNPA1L2, KLHL34, SPINK2, LAMTOR3, ZNF268, SPATA17, ERAS, TMEM60, KRTAP10-1, ZNHIT6, MBLAC1, KLK12, CRYAA, SYNE4, E2F5, SERF1A, SH3BGR, SLITRK2, KIF4B, MACROD2, GFI1, UBE2S, CT47B1, UQCC2, GEMIN8, CFLAR, EPHX1, THBS1, TSLIG1, RPL27, NUP88, TMEM200C, CHRNE, FRY, PET100, BCAS4, CEACAM5, RBX1, PIGM, BOLA2, TTLL10, GLB1L, DALRD3, APOL1, PPDPF, RPS29, EMP3, RNF225, IMMP1L, MTX1, CLDN9, SOX10, MT1HL1, ARMC2, RPL13, ARGFX, FUT6, PTGDR2, SPDYE3, NIFK, UQCRB, GAB3, CLDN11, PRPF19, P2RY4, TMBIM4, KCNG1, NPIPB7, ZFP92, KLK14, NBEAL1, CYP27C1, COX16, TAS2R14, ARL3, LILRA6, GFI1B, BHLHE22, POLB, RPL35, NDUFB4, COX4I2, PDGFB, TUSC3, SEC14L4, RPEL1, MED11, KRTAP10-10, KCNN1, RPL31, COPS5, ZNF830, NBL1, HSPE1, MZT2B, ZNF784, APOH, ISM1, RORA, ELOB, ABHD14A, ABHD1, KRTAP12-3, GPC4, ANKRD24, UMODL1, IER3, NXNL1, MB, SNRPE, ATP5MG, RNF152, MAGOHB, RPLP2, UQCR10, PCDH11Y, MAP4K1, RDH5, RTBDN, NTSR1, PGLYRP2, FXYD1, PLP1, CDS2, VSX1, COX5A, ABHD17A, BIRC7, GGTLC3, JMY, DCAF8L2, TM4SF5, SPAG4, SHISA7, ZNF630, PIERCE2, TGIF2LX, CDNF, DKKL1, TSPY3, DIO3, TBX1, RTL6, FGF23, CATIP, MRPS24, SP100, BIK, GPR143, CRYBA4, SEC14L6, OOEP, SAA2-SAA4, CSNK2A3, COL20A1, COXFA4, FOXJ1, ZNF581, CCT8, CSTB, MTBP, OLIG1, ESX1, ZNF221, CZIB, SLC16A9, APOA2, CCDC69, ANKRD34A, SPAG6, AIP, AGBL5, RPL23, RAB27A, UQCRH, MKRN2OS, IL17D, POLR3G, CT47A11, TBCA, MIX23, H1-3, TP53TG3C, MED26, GPRIN1, SAP25, IRF2BPL, CFAP68, SPINK5, CYP2D6, CRYGC, ASAH2, CTDP1, OPN1MW2, FBXL19, CECR2, FRMPD3, LGALS7, ZNF688, FAM110D, HSF5, MIXL1, TTLL8, PIEZO1, UBXN8, NME7, SLC9B1, SH3BGRL3, PRSS2, SYN2, NUDT5, MATCAP2, MRPL52, PLA2G4C, C5orf34, FGF22, OPRL1, DPPA2, TRAPPC6B, CEACAM19, TCTN1, PRR36, TCEANC, POLR1F, CEACAM21, F8A1, SETD6, POU5F1B, PTS, FOXC2, ZNF846, H3C13, SMIM29, H2BC9, ZNF737, GOLPH3, MNS1, TM2D3, KCTD19, REPS2, ADGRL3, ERN2, RPS16, PRPS1L1, DHFR2, LDAF1, COA6, DUXA, CYTH4, RARS2, RPL10L, SETD9, NAPSA, MRPL53, CCNQ, PTGIR, RHCE, TTC9B, SLC2A4RG, H3-5, CCDC200, CEP112, RPL19, SMIM45, GDF1, RPL8, SPRY2, CTAG1A, RASL10A, H2AC15, SNRPD1, OCSTAMP, MGST2, DMAC1, EYA2, PRDM13, DCAF4L1, MT3, TMPRSS6, GAGE12H, CSNK1A1L, AKR7A3, H3-3B, MEF2B, TVP23C, YOD1, C16orf54, MSRA, CCDC73, AVPR2, CLEC17A, TIMM8B, CSAG2, DIRAS1, PSORS1C1, STK32C, PAN2, MGAT4B, LRFN3, GABRA3, PAGR1, PCNX2, RPS15A, TYW3, FRS2, KRTAP10-4, PFN1, C22orf15, GPR50, HELZ2, MAMSTR, SLC27A5, IGF2, TBX2, ABCG1, ENY2, NSA2, NMB, ERH, ELOF1, DYNLT1, FAM227A, SLC35B1, RIMBP3C, ZNF597, H1-10, SOX3, CCDC188, GDF9, BMP8B, H2AB3, TMEM74B, ATP1A3, AIFM3, YPEL4, SEMA3E, AZU1, POP5, FAU, GTF2IRD2, MYPOP, PHOX2B, SNPH, TEX28, HDAC10, NANOGNB, MYH8, KRTAP10-11, TBC1D3F, RPS12, ZRSR2, CFAP95, HOXB13, MISP3, CENPVL2, ZNF573, MRPL17, CFAP20DC, RPL18A, GNPDA2, TMEM220, TCEAL2, CCDC59, FASTKD5, FAM236B, CMC4, ACRBP, TRPT1, SHC2, ZNF669, MORN2, GRK4, CHRNB3, MFAP4, GDPGP1, IFT27, DRICH1, RMND5B, CACNA1A, SYN1, TMA7, HSFX3, NPIPB6, AVEN, TMEM191B, TPT1, NOP53, COX7A1, CDC26, TFF1, HEPACAM, RPA2, WHR1, H2AC13, C9orf43, TMEM101, AQP6, CT47A3, H4C9, DRC2, LXN, PIGH, CLEC11A, MICOS13, GGTLC2, SSX7, TCEA2, RPL37A, C6orf52, TSPY2, ZNF563, F8A3, DPCD, TP53TG3D, IRS4, LSM7, ZNF678, ADGRG2, C1orf74, NAGS, THAP11, SMIM10L2B, GLUD2, PHOX2A, MLLT3, HSD17B6, LSM11, ZNRD2, NKX2-2, SNRPF, FAM81A, MATN4, LMO2, ALPI, ECI1, CFAP53, PILRA, MYOCOS, AKR1C3, CAPS, AMDHD1, PNMA6F, LDLRAD4, FITM2, TUBA1A, LILRB5, KRABD1, CC2D2B, DPH6, FMC1, NPIPA3, LARP6, ASMT, FAM209B, TIMM10, UQCC5, ZNHIT1, DERL3, CAMLG, ZNF385C, MYO1F, NDUFA12, ENKD1, NR1I3, KCTD17, RAB5IF, FAM78B, NRTN, SPMIP11, RPAIN, TLCD4-RWDD3, EIF1, KCNK15, SHANK1, SPIN2A, HSFX1, NKX3-2, ZBTB18, SMAP1, SPEF1, COX4I1, SMG9, CCDC61, HBG2, CELF5, IL3RA, SRP9, FPGT-TNNI3K, HDGFL2, IDO1, TSACC, C11orf65, FMO1, ERLIN2, TCEAL6, HAS1, ZNG1F, SMDT1, ASPHD2, ZFAND3, LRRN4, IGLL5, H3C12, NEK5, FAM89B, CNRIP1, POMZP3, NBPF19, CT47A2, FAM86B2, GPHA2, KCNE5, RPS15, ARHGEF38, GNRH2, TCTA, FBP2, VCF2, EMC9, INO80B, PEX5, SLC7A9, TBC1D3K, PCED1A, ACP7, H2AC16, SIRPA, ZNF471, RPL18, FNDC11, RBFOX3, TFPI, LYPD4, RBIS, PEAK3, ENO3, C5AR1, DUSP29, CTXN1, PPP1R2B, TP53TG3, CENPW, C22orf23, NOP10, SHANK3, SPAG1, EFNA5, H2AC8, LIAS, SALL1, KRTAP10-5, TP53TG3B, ITGB2, AKT1S1, VCPIP1, TYMP, HSBP1L1, CAMK2N2, EIF5AL1, SPTSSA, PRRG3, PODN, RDH14, MS4A4E, ADRA1D, MAMDC4, CLUL1, ZNF48, TTLL1, GGTLC1, FOXA3, NDUFS4, CIAO2A, SDHAF4, MRPL32, TNFRSF6B, FKBP1B, NDUFB8, ESD, PPIAL4G, CXCR3, SEPTIN3, SPATA6L, TMEM54, SPDYE16, SMIM20, ANKRD53, RIPPLY1, PARVB, ACP4, KHDC1L, MLC1, H2AC12, MT1X, CA4, PEX39, MLH1, ATP5MK, DNAJC28, NLGN3, VSIG10L, NECTIN3, UPK3A, KCNE1, GAGE2E, NKPD1, TIAL1, SCARF2, IQCK, SPIB, SATL1, RPL35A, PHF5A, MT1M, KRTCAP2, DNAJC25-GNG10, RHOB, LRRC74B, CENPVL1, TGS1, GMPR2, CPT1B, CFAP57, RAB23, NR0B2, PRUNE2, GTF2A2, GATA1
Column: pbio.3001682.s004.xlsx-deseq_TypeRvsE4_dn-Gene_TE_Symbol
Caption: **S4 Data**  All differentially regulated genes/TEs identified in this study.(XLSX)  Click here for additional data file

Genes (412): MYCT1, PRSS8, PALM2AKAP2, SUN3, PSAT1, KRT18, ACOXL, SLC2A1, MX1, SMAGP, IGSF3, SLC12A3, HSP90B1, RFPL4AL1, PLXNB3, SLC27A2, SHKBP1, C4BPB, STS, DNMT3B, HTATIP2, SULF2, CTIF, PMF1, UBL3, NHERF1, NMI, CTSD, SLC7A8, UTRN, CD53, ZNF440, CT45A1, CT45A10, RAB8A, LAMB1, SUCLG2, TOP2B, MECR, TMTC3, RHOC, SOCS3, G3BP1, FLNC, C11orf52, CYP26A1, MYO6, PGAM1, ARC, FOXN3, TFRC, CRIPTO, CAB39, ACAA1, PRDX6, TRIM8, ZNF787, CLN8, APOA4, DHRS3, EDA2R, HMOX1, SERPINB1, GCLM, ASAH1, KIAA1217, CDX2, ATP6V0A4, HSD17B7, PCYT2, HPN, TAGLN2, FLOT2, ZFHX3, TMPRSS13, PLEC, SHISA5, SLC7A4, AIRE, OSBPL3, HAND1, KDELR1, GATA2, LRP2, CCDC50, DEPDC1, MMACHC, ANXA8L1, DOCK9, IDH1, FGFBP2, RAB25, ID2, EBP, HMGN3, TPM1, TES, VCX, RAPGEF2, CLDN4, SNX27, FTH1, ANP32E, PMF1-BGLAP, GM2A, ARHGAP29, TPP1, STARD4, ACE2, DHCR24, TBX3, XPNPEP1, KCNK1, GRIP2, APELA, FASN, TET2, TAX1BP3, PPCS, ANO1, PCDH1, PLEKHO2, TRIM49D2, SLC7A2, FAIM, HSPB8, SLC38A9, DCXR, OAT, DNAJC6, HCLS1, SEMA6A, SPARC, IL32, STC2, F3, GJC1, SELENOP, ABHD4, SDC1, DYSF, LOC102724560, AHNAK, PRODH, LAD1, HAVCR1, SSX1, RNF222, CBS, TJP3, LRRC40, NADK, CRYBG2, JUP, FDXR, ENTPD6, COBLL1, AGPAT2, SLC7A5, SQLE, KCNN4, EPS8L2, MS4A15, CKB, LTA4H, LRFN1, RGS13, HNF1B, GARS1, AADACL3, MYOF, REEP1, CYP51A1, SLC30A2, ABCB6, SLC7A7, B3GNT7, MVD, CCDC116, WNT6, TRIM49, GALNT10, STON2, SH3GL3, SH3TC1, PFKL, KRT19, LIPH, SLC8B1, DEPP1, LACTB2, CDX1, CPVL, TJP2, HSD17B4, TMPRSS2, GPRC5A, DUSP2, ANPEP, SRXN1, LRP1, GRHL2, PLEKHF2, SLC1A3, FLNA, MYH10, FLNB, HSPD1, FBLN1, LIMS1, SLC6A6, SH3D19, UGCG, EPCAM, LAMC1, RAI14, LDLR, TDG, ALDH2, GRHL3, TRIP10, SLC29A1, FH, TRIM43B, SFXN4, CAST, PDIA3, SCP2, GPD2, PKP2, PTGES, RERE, SAPCD2, FOXK1, SDHD, TTC28, S100P, ZC3H7A, NSD3, PRAMEF7, HLA-E, PPFIA3, ZNF704, SLC19A1, TRIM49D1, TEX13C, MDM2, RAB11FIP1, GLMP, CTTN, ODR4, DLX4, LIMD1, CAVIN1, BEST1, BTG2, NMU, PDLIM1, QPRT, PRAMEF8, ACOX1, RFPL4A, GDPD2, DLX3, PLPP3, ANXA6, ACADM, MRGPRE, ZNF835, SREBF2, FHL2, ABCG2, EHD4, CEBPA, FUCA2, SLC25A13, PTBP3, ACAA2, GRAMD2A, ZNF114, SLC34A2, KIF21A, HAPLN4, PORCN, LRRC25, TET1, COL18A1, QARS1, ENPEP, CYC1, SLC4A1, IQGAP2, NAALAD2, PEPD, CTSE, CGN, EXT2, CLDN10, GLT1D1, SEMA6D, GLDC, TPGS2, RAB3B, PDPN, PRDX1, PLCE1, CAPG, ATP6V1B1, HEXB, ASNS, DSC2, NPPB, TDRP, NFYB, BIN1, ARHGEF10L, NDRG1, UAP1L1, GPI, VCX3A, TBC1D1, KLF6, CCDC152, ACTN1, P2RY6, INAVA, DAB2, TNFSF9, PLTP, GATA3, SORT1, CCDC22, SMAD5, HSDL2, TKT, CERS4, FZD5, FOXH1, SEMA6B, UBE2J1, CD22, RFLNB, ATP6V0D2, MTMR2, NQO1, NUAK2, CD55, CLCN6, PIR, PHACTR2, DHCR7, PAIP1, PIM2, VCX3B, ALPP, KRT8, DACT2, ISYNA1, CAPN2, PGM1, RNASE1, CPM, CD24, IDI1, ANXA3, APOE, HPGD, TPM4, CHMP4C, KLHL5, OLR1, FSTL1, KRT7, MOB3B, NPTX1, NID1, ZNF703, GOT2, GDF15, KATNBL1, SLC48A1, CALD1, TCF7L1, FDFT1, SRPK3, CORO2A, PPIC, PTGR1, RCN1, MXRA7, VCP, GYS1, ECHS1, CSF2RA, DNAH3, CAPN1, CDC42SE1, LAMP2, ITPR2, STIMATE, FAM3C, SAMHD1, FABP3, EFNA1, CAPZA2, LMNA, TACSTD2, TALDO1, ADK, SMPDL3A, ADGRE5, AGRN
Column: pbio.3001682.s004.xlsx-deseq_TypeRvsE4_up-Ensembl_Gene_ID
Caption: **S4 Data**  All differentially regulated genes/TEs identified in this study.(XLSX)  Click here for additional data file

Genes (409): RAI14, CPM, NID1, ZC3H7A, PRAMEF7, SERPINB1, EPS8L2, ANXA6, PPIC, MMACHC, FLNB, RNASE1, PRSS8, MDM2, LAMP2, PIM2, MS4A15, MRGPRE, ZNF704, SDHD, HPGD, TPGS2, ABCG2, STS, RNF222, PDPN, PMF1-BGLAP, FAIM, DSC2, HAVCR1, TET1, SH3TC1, S100P, ALPP, CERS4, PLEKHO2, RFLNB, ACADM, ATP6V1B1, HMGN3, PORCN, SLC48A1, DHCR24, SLC38A9, CAVIN1, PTBP3, CAPG, FUCA2, ANP32E, CGN, CPVL, FTH1, FH, ZNF114, DCXR, OAT, SDC1, RAPGEF2, CYC1, SEMA6D, ARHGEF10L, C4BPB, ITPR2, PDIA3, CLCN6, TDRP, IQGAP2, RERE, FAM3C, GRHL3, CTIF, MX1, SELENOP, STC2, GALNT10, HPN, VCX, CAB39, GDF15, SUCLG2, HCLS1, LAMC1, TKT, PLXNB3, ODR4, ZNF787, PAIP1, RGS13, SLC29A1, SLC7A5, TPM1, SMAGP, GLDC, FDXR, NSD3, GLT1D1, WNT6, SREBF2, CEBPA, SLC1A3, ASNS, NAALAD2, NQO1, AGPAT2, ARHGAP29, QPRT, SNX27, ACTN1, CD22, ZNF440, GPD2, HMOX1, GOT2, G3BP1, SHKBP1, EBP, SRXN1, MYOF, KRT18, KLF6, PTGES, CD24, FLNA, UAP1L1, JUP, KCNN4, RCN1, CBS, AIRE, LAMB1, CD55, HSDL2, TJP3, CLN8, PPFIA3, EXT2, DLX4, SLC7A2, SQLE, ISYNA1, TACSTD2, CAPZA2, SEMA6A, DNAH3, LDLR, DOCK9, GM2A, GDPD2, BEST1, ZNF835, TTC28, GLMP, TPM4, CT45A1, MECR, HLA-E, ACE2, NFYB, ANXA3, TRIM49D1, PKP2, HSD17B7, DEPDC1, SAPCD2, SLC12A3, ECHS1, PDLIM1, MYCT1, SRPK3, PRDX6, CAPN2, ASAH1, CSF2RA, NPTX1, HAND1, LMNA, GATA2, MXRA7, FBLN1, SLC34A2, NUAK2, ADK, CRYBG2, PGAM1, CAPN1, DAB2, GPRC5A, SLC4A1, SUN3, B3GNT7, TMPRSS13, CTSE, SH3D19, LIMS1, TRIP10, RHOC, RFPL4A, MVD, CTSD, TPP1, FLOT2, KATNBL1, LAD1, DEPP1, CORO2A, DHCR7, ACAA2, RAB25, PRDX1, TFRC, CDX2, HNF1B, REEP1, TRIM43B, CCDC50, KIAA1217, SHISA5, SULF2, HEXB, STON2, PALM2AKAP2, ARC, LTA4H, HSP90B1, VCP, PMF1, SLC7A7, ANXA8L1, EDA2R, ADGRE5, TAX1BP3, DNAJC6, TRIM8, ZFHX3, PCYT2, DLX3, STARD4, RFPL4AL1, CALD1, KRT8, NADK, DYSF, SLC7A8, NHERF1, ALDH2, APOE, DHRS3, LRRC40, IL32, GJC1, LRRC25, IDH1, KCNK1, KIF21A, PCDH1, PRAMEF8, ACOX1, NDRG1, FASN, GRHL2, ABCB6, MTMR2, DACT2, TEX13C, AHNAK, PGM1, SEMA6B, IGSF3, FZD5, ID2, PIR, MYH10, FGFBP2, PLTP, GRIP2, ENPEP, OLR1, TET2, MYO6, CCDC22, SLC2A1, HAPLN4, EHD4, HSD17B4, SPARC, SLC6A6, SORT1, COBLL1, SLC27A2, GYS1, VCX3A, KLHL5, AADACL3, KDELR1, HSPD1, PLEC, PRODH, KRT19, CYP51A1, C11orf52, CYP26A1, TOP2B, TRIM49, SSX1, TNFSF9, SMAD5, NMI, FDFT1, RAB3B, XPNPEP1, CTTN, HSPB8, SLC8B1, ACAA1, LRFN1, PPCS, SLC7A4, SFXN4, PTGR1, AGRN, EPCAM, TES, CCDC152, F3, CD53, SOCS3, SH3GL3, DUSP2, CT45A10, CAST, TAGLN2, NPPB, GCLM, SCP2, SLC30A2, ACOXL, PHACTR2, FOXK1, KRT7, APELA, ANPEP, TMTC3, NMU, GPI, TALDO1, ATP6V0D2, ENTPD6, FOXH1, LIMD1, TJP2, COL18A1, PSAT1, CKB, VCX3B, SLC25A13, ATP6V0A4, PEPD, TDG, EFNA1, TBX3, TCF7L1, CLDN10, BTG2, GRAMD2A, CDX1, SLC19A1, ABHD4, UGCG, BIN1, IDI1, P2RY6, OSBPL3, FOXN3, CLDN4, PFKL, SAMHD1, TBC1D1, ZNF703, RAB11FIP1, TRIM49D2, UBE2J1, HTATIP2, INAVA, FSTL1, SMPDL3A, DNMT3B, CHMP4C, LIPH, GATA3, UTRN, UBL3, APOA4, RAB8A, ANO1, CCDC116, FABP3, PLEKHF2, PLCE1, TMPRSS2, FHL2, STIMATE, FLNC, MOB3B, CDC42SE1, PLPP3, CRIPTO, LRP1, LACTB2, LRP2
Column: pbio.3001682.s004.xlsx-deseq_TypeRvsE4_up-Gene_TE_Symbol
Caption: **S4 Data**  All differentially regulated genes/TEs identified in this study.(XLSX)  Click here for additional data file

Paper: PMC9246109 (part 3 of 9)
